Source: Rummagene, which extracts columns of genes from supplementary tables. Genes are given as human symbols even where the study used another organism, and not in the table's order.

Genes (6): CLTC HMGB1 LRP1 NLRX1 TMEM59 VAMP7
Column: idr-12-3205.nxml--Host_target

Paper: PMC6792943
